Source: Rummagene, which extracts columns of genes from supplementary tables. Genes are given as human symbols even where the study used another organism, and not in the table's order.

Genes (55): ADAM29, AKR7L, APOBEC3B, BAP1, CACNA1B, CCDC171, CIRSR, CLUH, CNTNAP4, CSMD3, CSPG4, CUL9, DHX9, ERBB2, FAM135B, FAT1, FAT2, FAT3, FLG, FSCB, KMT2A, LRP1B, LRP5, MGA, MIA3, MUC16, MUC19, NBEA, NFE2L2, NOTCH1, NOTCH2, NOTCH3, OBSCN, PCDHA10, PCDHA8, PCDHB5, PCDHGA5, PCDHGA6, PCDHGB3, PCLO, PKHD1L1, PRG4, PRSS21, SLC35E1, SLC6A6, TDRD1, TENM3, TET2, THSD7B, TP53, TTN, ZAN, ZFHX4, ZNF750, ZNF875
Column: oncotarget-10-4139-s003.docx-0-Supplementary_Table_6_Somatic_mutations_in_26_cancerous_tissues_in_early-stage_Esophageal_squamous_cell_carcinoma_using_target_sequecncing_1

Paper: PMC6609253
